Paper: PMC10202070
Gene lists read by software from the paper's tables and supplementary files (Rummagene). Names were converted to human gene symbols, whatever the organism studied; row order is not kept.

Column: 10660_2023_Article_9707.nxml--CSF
Caption: domain of the case (Table A6). The sensitivity analysis results are given in Table **12**  Results of sensitivity analysisC1C2C3C4C5C6C8C10C11C12C13C14C15C16C17
Genes (8): C12orf57, C2, C3, C4A, C5, C6, PLAC8, SUPT20H
